Paper: PMC10580555
Source: Rummagene, which extracts columns of genes from supplementary tables. Genes are given as human symbols even where the study used another organism, and not in the table's order.

Column: 12917_2023_Article_3780.nxml--Sample
Caption: based on their positional relationships and sequence similarity. The prediction results showed that the 2**3**  Top 10 up and down regulation lncRNA and their predicted target genesNUDT3MFSD4ARBM47PSMG2PHLDB2LOC101902838NYXELP2IGF1RLNPEPFMODMYOZ2SYNPO2USP50LOC100297779SPSB1PNPT1PPP4R3BTMEM139
Genes (5): GPR34, P2RY10, GPR174, C2, C3
